Paper: PMC12093288
Gene lists read by software from the paper's tables and supplementary files (Rummagene). Names were converted to human gene symbols, whatever the organism studied; row order is not kept.

Column: WRR-33-0.nxml-TABLE_1-Surface_marker
Genes (8): ANPEP, CD44, GYPA, ITGB1, NT5E, PECAM1, PTPRC, THY1
